Gene lists read by software from the paper's tables and supplementary files (Rummagene). Names were converted to human gene symbols, whatever the organism studied; row order is not kept.

Genes (7): CCL13 CCL15 CCL17 CCL24 CXCL10 CXCL5 CXCL9
Column: v1.xml-Table_3-Unnamed_0

Paper: PMC4417370
